Paper: PMC9528698 (part 26 of 51)
Source: Rummagene, which extracts columns of genes from supplementary tables. Genes are given as human symbols even where the study used another organism, and not in the table's order.

Column: NIHMS1835045-supplement-Supp_table_23.xlsx-LMNA_control-Gene
Caption: SMC1.2, SMC2, Fig. 3A, Table S22 were identified. DEGs across all states (Fig. S15, **Tables S23**)
Genes (1104): AADAT, AASS, ABAT, ABCA10, ABCA5, ABCA6, ABCC5, ABHD3, ABTB2, ACACB, ACADSB, ACBD6, ACTN4, ACVR1B, ACVR2B, ADAM33, ADAMTSL1, ADARB1, ADARB2, ADCY9, ADD1, ADGRA3, ADGRF5, ADGRG7, ADGRL2, ADHFE1, ADIPOR2, ADSS2, AFF1, AFF2, AFF3, AGFG2, AGPAT3, AHDC1, AIDA, AK3, AKAP1, AKAP11, AKAP12, AKAP6, AKNA, ALDH1L1, ALDH1L2, ALDH6A1, ALDH7A1, ALMS1, AMOT, AMPH, AMY2B, ANAPC10, ANAPC4, ANGPT1, ANGPT4, ANK3, ANKAR, ANKMY1, ANKRD16, ANKRD29, ANKRD33B, ANKRD36, ANKRD36B, ANKRD6, ANKS1A, ANO2, ANO3, ANO4, ANOS1, ANTXR1, ANTXR2, ANXA4, AP4B1, APAF1, APPL2, AR, ARGLU1, ARHGAP10, ARHGAP17, ARHGAP21, ARHGAP24, ARHGAP33, ARHGEF10L, ARHGEF26, ARHGEF7, ARID5B, ARL15, ARRDC2, ART4, ASAP1, ASPH, ASTN1, ASXL3, ATAD2, ATF7IP, ATG2B, ATL1, ATOH8, ATOSA, ATP10A, ATP10D, ATP11B, ATP11C, ATP7B, ATP8B2, ATP9A, ATP9B, AUH, AXIN1, BACE2, BACH2, BAG2, BARD1, BBOF1, BBS2, BCKDHB, BCL2, BCL2L2-PABPN1, BCL6, BCL7A, BCR, BDH2, BEND7, BICC1, BICD1, BLMH, BLTP1, BMP2, BMPR1A, BOD1L1, BPHL, BRD1, BRSK2, BTBD6, C18orf54, C21orf58, C2CD5, C5, CAB39, CAB39L, CABP1, CACHD1, CACNA1A, CACNA1C, CACNA1H, CALCOCO2, CAPRIN2, CARMIL1, CASD1, CAT, CBLB, CBLL1, CBLN1, CCDC102A, CCDC122, CCDC146, CCDC149, CCDC171, CCDC180, CCDC28A, CCDC3, CCDC50, CCDC68, CCDC7, CCDC92, CCDC93, CCNB1IP1, CCND3, CCSAP, CDC42BPB, CDC5L, CDK14, CDK19, CDK6, CDK8, CDS2, CDV3, CDYL, CDYL2, CELF2, CENPC, CEP112, CEP120, CEP126, CEP192, CEP350, CEP44, CEP70, CEP78, CEP95, CERS6, CFAP44, CFAP70, CFH, CFLAR, CHIC2, CHST15, CHST3, CHST7, CHST8, CHSY3, CILK1, CLASP1, CLCN2, CLEC20A, CLIC4, CLMN, CLTCL1, CMIP, CNNM2, CNTRL, COL10A1, COL14A1, COL19A1, COL25A1, COL4A5, COL8A1, COLGALT2, COPS5, COPZ2, CPAP, CPEB2, CPED1, CPLANE1, CPM, CPSF7, CRACR2A, CRADD, CREBRF, CRPPA, CRTC3, CRYBG3, CRYGS, CSAD, CSRNP3, CTDSPL, CTIF, CTNNA3, CTNNAL1, CTTNBP2, CYLD, CYP4X1, CYP7B1, DAAM2, DDX17, DDX60, DDX60L, DENND11, DENND1A, DENND3, DGCR8, DGKB, DGKG, DHTKD1, DICER1, DIP2C, DIPK1A, DLD, DMTF1, DNAI4, DNAJC21, DOCK1, DOCK4, DOCK5, DOCK8, DOCK9, DOK6, DORIP1, DRC8, DROSHA, DST, DTNA, DTWD1, DYNLT5, DYRK1A, DYRK1B, DZIP1, DZIP1L, E2F3, EAF2, ECHDC2, EDIL3, EEF1A2, EEF2K, EFCAB7, EFHD1, EFNB2, EFR3A, EGFR, EHBP1L1, EIF4E3, ELF1, ELK1, ELMO1, ELN, ELOVL5, ELP1, ELP4, ENAH, ENTPD1, ENTPD6, EPC2, EPHA4, EPM2A, EPS15, ERBB4, ERC1, ERCC6, ERI2, ERMP1, ETV5, EVA1C, EVI5, EVL, EXT1, EYA4, EZR, FAM107B, FAM111A, FAM120A, FAM168A, FAM171A1, FAM20C, FAM241A, FAM76B, FARP2, FAS, FAT1, FAT3, FBF1, FBN1, FBXL3, FBXO31, FBXO32, FBXO34, FBXW4, FCHSD2, FECH, FEM1C, FGD4, FGF14, FGGY, FHIP2A, FHL5, FIGN, FILIP1, FKBP5, FLI1, FLNB, FLT1, FMO4, FNIP2, FOSB, FOXN2, FOXN3, FOXO1, FOXO3, FOXP4, FRK, FRYL, FSIP2, FSTL4, FTCDNL1, FUT8, FXR1, FZD3, GAB1, GAB3, GABBR1, GABPA, GALNT1, GALNT18, GALNT2, GATA6, GATAD1, GBP1, GCDH, GCNA, GEMIN8, GFOD1, GHR, GIT1, GLCCI1, GLS, GNB5, GNRH1, GOLGA8A, GOLGA8B, GOLGA8N, GOLGB1, GPC6, GPCPD1, GPR137C, GPRASP1, GPRIN3, GRAMD2B, GRB10, GRID1, GRID2, GRIP2, GSAP, GTF3C1, HACE1, HAPLN2, HBB, HBP1, HDGFL3, HDX, HEBP2, HECA, HEG1, HERC3, HERC4, HERPUD2, HES4, HHAT, HIF3A, HIVEP3, HNRNPU, HP1BP3, HS3ST2, HSD17B4, HSDL2, HSPG2, HTR7, ICA1L, ID4, IDS, IFT54, IFT74, IGF1R, IGF2BP2, IKZF5, IL11RA, IL1RAPL1, IMMP2L, INPP5A, INTS3, IP6K2, IP6K3, IPO11, IPO8, IQCB1, IQCJ-SCHIP1, IQSEC1, IRAG1, IRAK3, IRS1, IRS2, ITGA4, ITGA8, ITGAV, ITPK1, ITPR2, JADE1, JAK1, JAK2, JDP2, JMY, JPH2, JRK, KALRN, KANK1, KAT2B, KAT6B, KCNAB1, KCNB1, KCNJ13, KCNMA1, KCNMB4, KCNQ3, KCNQ4, KCNT2, KCTD1, KCTD3, KDM1A, KDM3A, KDM6A, KIAA0232, KIAA0825, KIAA1217, KIAA1614, KIAA1671, KIDINS220, KIF13A, KIF5C, KIF7, KIFC2, KIZ, KLC1, KLF12, KLF13, KLF15, KLF7, KLF9, KLHL29, KLHL3, KLHL36, KMT5A, KPNA4, KREMEN1, KYAT1, L3MBTL4, LAMA3, LAMB1, LARGE1, LAT, LATS2, LDB1, LDLRAD4, LEKR1, LEMD3, LENG8, LEPR, LGI4, LGR4, LGR6, LHFPL2, LHPP, LIFR, LIMD1, LIN52, LMLN, LMOD1, LNX2, LONRF1, LONRF2, LPGAT1, LPP, LRFN4, LRIG3, LRP11, LRRC1, LRRC17, LRRC37B, LRRC8A, LRRCC1, LRRK1, LRRK2, LTBP1, MAGI2, MAML3, MAMLD1, MAN1A1, MAN2A1, MAP1B, MAP2, MAP2K4, MAP2K6, MAP3K3, MAP3K5, MAP4K3, MAP4K5, MAP6, MAP7D3, MAPK1, MAPK10, MARCHF3, MARCHF8, MARF1, MARVELD1, MBNL1, MBOAT2, MDFIC, MED13L, MEF2D, MEGF9, MERTK, METAP1, METTL25, METTL4, MFHAS1, MGMT, MICAL1, MICAL2, MID2, MIER1, MIER3, MIPOL1, MIS18BP1, MMP24OS, MMUT, MOB2, MOB3B, MOK, MPDZ, MRC1, MRPS31, MSH4, MSRB3, MSS51, MTARC1, MTHFD1L, MTM1, MTSS1, MTURN, MVB12B, MXD4, MXI1, MYCBP2, MYH10, MYH11, MYLIP, MYLK, MYO1E, MYOCD, N4BP1, N4BP2, N4BP2L1, NAA11, NAA16, NAALADL2, NADK, NADK2, NAF1, NAV2, NBN, NBPF15, NBPF9, NCBP3, NCK2, NCKAP5L, NCKIPSD, NCOA2, NCOA3, NCOA7, NDE1, NDST1, NDUFAF5, NDUFAF6, NECTIN3, NEDD9, NEK3, NES, NET1, NEU3, NEXMIF, NEXN, NFASC, NFIA, NFIX, NHS, NHSL1, NIBAN1, NIPAL2, NKD1, NNMT, NOL3, NOPCHAP1, NOS1AP, NPAS3, NPIPB5, NPNT, NPPA, NR1D2, NRBP2, NRK, NRP2, NT5DC1, NTRK2, NTRK3, NUDT4, NUMBL, NXPE3, OCA2, OGFRL1, OGT, OSBPL9, OTULIN, OXCT1, PABPN1, PACS2, PACSIN2, PAK1, PALLD, PAM, PAPSS2, PARD3B, PARD6B, PARP4, PBX3, PCDH9, PCED1B, PCGF5, PCNX1, PCSK5, PDCL3, PDE9A, PDGFC, PDK4, PDZD8, PDZRN3, PDZRN4, PELI2, PER1, PEX1, PGR, PHACTR2, PHF10, PHF21B, PHF3, PHYHD1, PICALM, PICK1, PID1, PIGZ, PIK3C3, PIK3CA, PIK3R1, PIP4K2A, PIWIL4, PKD2, PKNOX1, PKNOX2, PLA2G4A, PLAGL2, PLCB1, PLD5, PLEKHG1, PLGRKT, PLPP1, PLPP3, PLXDC2, PLXNA2, PLXNB1, PM20D2, PNPLA7, POLE, PPARG, PPFIA2, PPIL6, PPIP5K2, PPM1B, PPM1H, PPP1CB, PPP1R12B, PPP2CB, PPP2R2D, PPP2R5A, PPP4R1, PRDM11, PRDM16, PRDM4, PRELID2, PREX1, PRICKLE2, PRIMPOL, PRKCD, PRKCE, PRLR, PRRG4, PTEN, PTPDC1, PTPN12, PTPN13, PTPN14, PTPN21, PTPRG, PTPRZ1, PXDC1, PYGO1, PYROXD2, QSER1, RAB11FIP1, RAB11FIP3, RAB15, RAB40B, RAB4A, RAB8B, RABGAP1, RAD21, RAI2, RALGAPA2, RANBP17, RANBP3L, RAP2A, RAPGEF1, RAPGEF2, RAPGEF5, RASAL2, RASSF4, RASSF8, RBBP6, RBM14-RBM4, RBM22, RBM33, RBMS3, RBPMS, RCAN2, RCBTB1, REEP1, REPS2, RERG, RERGL, RESF1, RFC3, RFNG, RFTN1, RFTN2, RGCC, RGN, RGS11, RGS12, RGS6, RGS7BP, RHOBTB1, RIMOC1, RMDN2, RMND5A, RNF115, RNF180, RNF217, ROCK2, ROR1, RORA, RPGR, RPS6KA2, RRAS, RRAS2, RTKN, RUFY3, RUSC2, RXRA, RYBP, RYK, SAMHD1, SAP25, SAP30, SAP30L, SATB2, SAV1, SCARA3, SCARF2, SCN3A, SCN7A, SCRN1, SDK1, SEC16B, SEC31B, SEMA6D, SERTAD2, SESN3, SESTD1, SETD3, SETD7, SFXN5, SGMS1, SGTB, SH3BGRL2, SH3BP4, SH3BP5, SH3RF3, SHC2, SHOC1, SHROOM3, SIN3B, SKI, SKP2, SLC10A7, SLC16A2, SLC19A2, SLC1A3, SLC23A2, SLC24A3, SLC25A27, SLC25A28, SLC25A29, SLC2A4RG, SLC35D1, SLC35F5, SLC38A11, SLC38A2, SLC38A6, SLC39A11, SLC44A1, SLC45A4, SLC4A7, SLC66A2, SLC6A1, SLC7A2, SLC7A8, SLC9B1, SLX4IP, SMAD1, SMAD2, SMAD6, SMAD7, SMAD9, SMARCA2, SMARCA5, SMARCD3, SMC4, SMCHD1, SMOC2, SND1, SNTA1, SORBS1, SORT1, SOS2, SOX13, SOX6, SP110, SP4, SPDYA, SPEF2, SPIRE1, SPOP, SPOPL, SPSB1, SRGAP1, SRL, SRRM2, SRSF12, SSBP3, ST6GAL1, ST6GALNAC3, STAU2, STIM1, STK17B, STK24, STK39, STON1-GTF2A1L, STOX2, STXBP1, STXBP4, SUCO, SULF1, SUSD5, SVIL, SWAP70, SYNE2, TAB3, TACR1, TAF4, TAF5L, TAPT1, TARS3, TASOR, TBC1D1, TBC1D12, TBC1D32, TBCD, TBCK, TBL1X, TBX18, TCF15, TCF7L2, TCFL5, TCP11L2, TDRD7, TEAD3, TEF, TENT4B, TEX29, TFDP1, TFDP2, TGM2, THRB, TIPARP, TK2, TLK1, TMCC3, TMEM108, TMEM131, TMEM131L, TMEM164, TMEM170B, TMEM38B, TMEM50B, TMEM51, TMEM74B, TMEM8B, TMPRSS11D, TMTC1, TMX4, TNC, TNRC6A, TNS1, TNS2, TNS3, TOGARAM2, TOR1AIP1, TOX2, TP53BP2, TP53INP1, TPM1, TPP2, TPTEP2-CSNK1E, TRABD2B, TRAF5, TRANK1, TRAPPC10, TRAPPC11, TRAPPC8, TRIM22, TRIM23, TRIM38, TRIM5, TRIM73, TRIO, TRMT1L, TRPC6, TSC22D2, TSC22D3, TSHZ1, TTC28, TTF2, TTLL7, TUB, TUBA1C, TUBE1, TUBG2, TUBGCP5, TXNRD3, UBAC2, UBE2G2, UBN2, UGGT2, ULK1, ULK2, UNC13B, UPF1, UPRT, URI1, USP12, USP13, USP24, USP25, USP46, USP53, UST, UTRN, UVSSA, VAMP4, VCL, VCPKMT, VEZF1, WASF3, WDFY3, WDR35, WDR48, WDR91, WEE1, WNK3, WWC2, WWC3, XPR1, XRN1, XYLT1, YPEL1, YPEL5, YTHDC1, ZBTB1, ZBTB10, ZBTB16, ZBTB7C, ZCCHC2, ZDHHC14, ZDHHC21, ZFAND5, ZFAT, ZFC3H1, ZFHX3, ZFP2, ZFYVE28, ZHX3, ZMAT1, ZMYND11, ZNF117, ZNF133, ZNF140, ZNF142, ZNF180, ZNF189, ZNF197, ZNF236, ZNF280D, ZNF337, ZNF33A, ZNF385D, ZNF418, ZNF462, ZNF471, ZNF483, ZNF516, ZNF518A, ZNF559-ZNF177, ZNF571, ZNF577, ZNF667, ZNF678, ZNF704, ZNF727, ZNF736, ZNF737, ZNF780B, ZNF783, ZNF793, ZNF827, ZNF844, ZNF862, ZNRF3, ZRANB1, ZSCAN25, ZSWIM6, ZXDC

Column: NIHMS1835045-supplement-Supp_table_23.xlsx-PKP2_control-Gene
Caption: SMC1.2, SMC2, Fig. 3A, Table S22 were identified. DEGs across all states (Fig. S15, **Tables S23**)
Genes (483): AASS, ABAT, ABCA10, ABCA5, ABCA6, ABCA9, ABHD3, ABO, ABTB2, ACADSB, ACSM3, ADARB2, ADGRF5, ADIPOR2, AFF1, AFF3, AK3, ALDH1L2, ALDH6A1, AMN1, AMY2B, ANKRD30B, ANKRD33B, ANKRD36, ANKRD6, ANKS1A, APBB2, ARHGAP10, ARHGAP17, ARHGAP21, ARHGEF7, ARL15, ARRDC2, ATG2B, ATOSA, ATP10A, ATP10D, ATP11C, ATP9A, BACH2, BBOF1, BBS2, BCKDHB, BCL6, BCL7A, BEX4, BICC1, BIN1, BMP2, BTG2, C5, C9orf72, CACHD1, CADPS2, CARMIL1, CAT, CATSPER2, CCDC171, CCDC28A, CCL4, CCND3, CCSAP, CDK19, CDK6, CDS2, CEBPD, CELF2, CEP120, CEP192, CEP350, CEP78, CERS6, CFAP70, CHST7, CHST8, CLCN5, CLIC4, CLMN, CNOT6L, COLGALT2, COPZ2, CPEB3, CPM, CRACR2A, CREBRF, CREG1, CSRNP3, CTDSPL, CTNNAL1, CTSF, CYP4X1, DDX60, DENND1A, DENND3, DGKE, DIP2C, DLD, DNAI4, DOCK4, DOCK5, DOCK8, DOCK9, DOK6, DZIP1, EAF2, ECHDC2, ECI2, EEF1A2, EFHD1, EFNB2, EFR3A, EFS, EGFR, EIF4E3, ELF1, ELK1, ELN, ELOVL5, ELP1, EPHA4, ERAP2, ERC1, EVA1C, EVL, EZR, FAM117B, FAM174A, FAM186A, FAT4, FBN1, FBXO32, FGF14, FHL5, FIGN, FKBP5, FLT1, FMN1, FMO4, FNBP1L, FNIP2, FOS, FOXN2, FOXN3, FOXO1, FOXO3, FRAS1, FSTL4, FUT8, GABPA, GABRB3, GADD45G, GAS6, GATA6, GFRA1, GHR, GJA4, GNAL, GNB5, GPRASP1, GPRC5B, GRB10, GSAP, GSTA4, GULP1, HACE1, HAPLN2, HBB, HBP1, HERC3, HERPUD2, HINT3, HLF, HRAS, HS3ST2, HSD17B11, HSD17B4, HSPG2, HTATIP2, HTR7, ICA1L, IDS, IGF1R, IGFBP3, IL1RAPL1, INPP5F, IP6K2, IPO11, IQSEC1, IRAK3, IRS1, IRS2, ITGA4, IZUMO4, JADE1, JAK1, JMY, JUND, KALRN, KANK1, KAT2B, KAT6B, KCNAB1, KCNB1, KCNQ3, KCTD3, KIF27, KLF12, KLF15, KLF7, KLHL24, KLHL36, KREMEN1, KYAT1, L3MBTL4, LAMB1, LAMB2, LARGE1, LCAT, LDLRAD4, LEKR1, LEMD3, LENG8, LEPR, LGR4, LGR6, LIFR, LIMD1, LINGO1, LMLN, LONRF1, LONRF2, LRFN4, LRIG3, LRP11, LRP3, LRRC17, LRRC8A, LTBP3, MAML3, MAN1A1, MAN2A1, MAP2K6, MAP6, MARCHF8, MARF1, MARVELD1, MBOAT2, MCM5, MED13L, MERTK, METTL4, MKLN1, MLLT3, MMUT, MOB3B, MOK, MR1, MRC1, MTARC1, MTSS1, MTURN, MXD4, N4BP2L1, NAA11, NAALADL2, NADK2, NCALD, NCKIPSD, NCOA2, NCOA3, NEXMIF, NFASC, NFIA, NHSL1, NIPAL2, NIPAL3, NLGN4Y, NPAS3, NPIPA1, NRK, NRP2, NTRK3, NUDT16, NUMBL, OGFRL1, OPN4, P2RY14, PAPSS2, PARD3, PARD3B, PC, PCBD1, PCDH9, PCOLCE2, PDE9A, PER1, PHF21B, PHIP, PHYHD1, PICALM, PID1, PIGZ, PIK3CA, PIP4K2A, PIWIL4, PKNOX2, PLCB1, PLD5, PLEKHG1, PLOD1, PLPP3, PLXDC2, PLXNA2, PNPLA7, PPIL6, PPM1B, PPM1H, PPP1CB, PRDM11, PRELID2, PREX2, PRIMPOL, PRLR, PRPS1, PTEN, PTGDR2, PTGR3, PTPN13, PTPN14, PTPRG, PWWP3B, RAB40B, RAB8B, RABL2B, RAD21, RANBP17, RANBP3L, RAPGEF2, RAPGEF5, RASAL2, RASGEF1B, RBBP6, RBM14-RBM4, RCAN2, RCBTB1, REPS1, REPS2, RFNG, RFTN1, RFTN2, RGS11, RGS7BP, RHOB, RIMKLB, RMDN2, RMND5A, RNF115, RNF215, RPS6KA2, RRAS, RRAS2, RYBP, SAMHD1, SAP25, SCN3A, SCN7A, SERTAD2, SESN3, SFXN5, SGMS1, SGPL1, SH3RF3, SHOC1, SIL1, SKI, SLBP, SLC12A2, SLC19A2, SLC24A3, SLC25A29, SLC26A3, SLC35D1, SLC38A2, SLC39A11, SLC44A1, SLC46A3, SLC4A7, SLC66A2, SLC67A1, SLIT2, SMARCA2, SMIM10L2B, SMIM13, SOS2, SOX13, SP4, SPEF2, SPOPL, SPSB1, SPTBN1, SRGAP1, SSBP3, STIM1, STK17B, STK39, STOX2, STX3, SUSD4, SWAP70, TACR1, TBC1D1, TBL1X, TCF7L2, TCFL5, TENT4B, TFCP2L1, TFDP2, TGFBR3, TIPARP, TLK1, TMCC3, TMEM123, TMEM170B, TMEM245, TMEM38B, TMEM50B, TMEM51, TMEM74B, TMEM8B, TMTC1, TMX4, TNFRSF21, TNRC6B, TOR1AIP1, TOX2, TPCN1, TRABD2B, TRIM22, TRIM5, TRMT1L, TSC22D3, TSHR, TSPAN5, TUB, TUBA1C, UBALD2, UBAP1L, UBL3, UBN2, ULK2, UPB1, UPP2, UST, VCL, WASF2, WASF3, WDR48, WNK3, XKR6, XYLT1, YPEL1, ZBTB16, ZBTB20, ZBTB7C, ZFAND5, ZFYVE28, ZHX3, ZMAT1, ZNF189, ZNF233, ZNF274, ZNF385D, ZNF404, ZNF471, ZNF483, ZNF516, ZNF518A, ZNF559-ZNF177, ZNF667, ZNF703, ZNF704, ZNF780B, ZRANB1

Column: NIHMS1835045-supplement-Supp_table_23.xlsx-PVneg_control-Gene
Caption: SMC1.2, SMC2, Fig. 3A, Table S22 were identified. DEGs across all states (Fig. S15, **Tables S23**)
Genes (774): ABAT, ABCA10, ABCA6, ABCA9, ABCC5, ABCG2, ABHD3, ABL2, ACBD6, ACTN4, ADARB1, ADCY9, ADGRA3, ADGRL2, ADNP2, AFF1, AFF2, AFF3, AGAP1, AGPAT3, AGTPBP1, AK3, AKAP6, AKT3, ALDH1L2, ALPK1, AMPH, ANKDD1B, ANKRD10, ANKRD16, ANKRD29, ANKRD6, ANKS1A, ANO2, ANTXR1, ANXA4, APBA1, APBB2, APOL6, APP, ARHGAP10, ARHGAP17, ARHGAP18, ARHGAP21, ARHGAP24, ARHGAP32, ARHGAP33, ARHGAP44, ARHGEF7, ARID5B, ARL15, ARMC2, ASTN1, ATG2B, ATOSA, ATP10A, ATP10D, ATP11C, ATP9A, ATXN1, ATXN7, AUH, AUTS2, BACH2, BAIAP3, BBS2, BCL7A, BEND7, BICC1, BICD1, BICRAL, BLTP1, BLTP3A, BMP2, BMPR2, BRI3BP, BTN3A1, BTN3A2, BTRC, C17orf67, C2CD5, C5AR1, C9orf153, CAB39, CACHD1, CACNA2D3, CALCRL, CALHM5, CAMSAP1, CAND2, CAPRIN2, CARD8, CARMIL1, CARS2, CATSPER2, CCDC146, CCDC149, CCDC171, CCDC3, CCDC30, CCDC50, CCDC68, CCDC7, CCDC85A, CCND3, CCSAP, CD163, CDC42BPB, CDCA7L, CDH6, CDK14, CDK19, CDK6, CDKL1, CDS2, CDYL, CELF2, CEP112, CEP120, CEP126, CEP350, CEP72, CERS6, CFAP44, CFAP70, CFH, CHIC2, CHST11, CHST8, CHSY3, CILK1, CLASP1, CLASP2, CLIC4, CLMN, CLTCL1, CMIP, CNNM2, COBLL1, COL14A1, COL4A5, COL8A1, CPEB2, CPEB3, CPED1, CRACR2A, CRADD, CREB5, CREBBP, CREBRF, CRIM1, CRTC3, CRYBG3, CRYGS, CSAD, CSRNP3, CTDSPL, CTIF, CTNNAL1, CTTNBP2, CYBRD1, CYLD, CYP27A1, CYP4X1, CYP7B1, CYTH1, DACH1, DCLK2, DDX60, DDX60L, DENND1A, DEPTOR, DFFB, DGKB, DGKH, DICER1, DIP2C, DIPK1A, DMTF1, DNAI4, DNAJC5, DNAJC6, DNMT3A, DOCK1, DOCK5, DOCK8, DOCK9, DOK6, DST, DTNB, DUSP16, DYNLT5, DZIP1, DZIP1L, ECPAS, EEIG2, EFCAB7, EFHD1, EFNB2, EFR3A, EGFR, EIF2AK2, EIF4E3, ELF1, ELMO1, ELN, ELOVL5, ELP1, EML1, ENTPD1, EPC2, EPHA4, EPS15, EPSTI1, ERC1, ERCC6, ERO1B, ETV5, EVL, EXT1, FAM107B, FAM111A, FAM117B, FAM120A, FAM168A, FAM174B, FAM20C, FAM234B, FAM241A, FARP1, FARP2, FARS2, FAT1, FAT3, FAT4, FBN1, FBXO31, FBXO32, FBXO34, FBXW4, FBXW8, FGD4, FGF1, FGF14, FHL5, FILIP1, FKBP5, FLI1, FMN1, FNDC5, FOSB, FOXN3, FOXO1, FOXO3, FOXP4, FREM1, FRK, FRY, FRYL, FSTL4, FUT8, GAB1, GAB3, GABBR1, GABPB2, GABRB2, GALNT1, GALNT18, GALNT2, GALNT7, GBP1, GBP2, GBP4, GHR, GLI3, GLS, GMDS, GMPS, GNAQ, GNB4, GOLGA8N, GOLM2, GPC6, GPCPD1, GRB10, GRID1, GRIN2A, GRK3, GRM8, GSAP, GSDME, HACE1, HBP1, HCLS1, HDAC4, HDAC9, HDGFL3, HDX, HERC4, HERC6, HIPK3, HP1BP3, HSDL2, ICA1L, IDS, IFI44, IFI44L, IFIH1, IFT54, IGF1R, IL1R1, IL1RAPL1, INPP4A, INPP4B, INPP5A, INPP5F, IPO11, IQCB1, IQCJ-SCHIP1, IQCN, IQGAP2, IQSEC1, IRAK3, IRS1, IRS2, ITGA4, ITPK1, JADE1, JAK1, JAK2, JDP2, JMY, KALRN, KAT2B, KAT6B, KCNAB1, KCNB1, KCNMB4, KCNQ3, KCNT2, KCTD1, KDM1A, KDM3A, KDM6A, KIF13A, KIF3C, KIF5C, KIZ, KLC1, KLF12, KLF7, KLHL29, KLHL42, KPNA4, L3MBTL4, LAMA3, LATS2, LDB2, LDLRAD4, LEMD3, LEPR, LGR6, LONRF1, LRCH1, LRFN5, LRIG1, LRIG3, LRP11, LRP5, LRRC17, LRRC37B, LRRK1, LRRK2, LTBP1, LTBP2, LZTS3, MAFB, MAML3, MAN1A1, MAN2A1, MAP2, MAP2K6, MAP3K3, MAP3K5, MAP3K7CL, MAP6, MAPK1, MARK1, MBD5, MBOAT1, MBOAT2, MCU, MDFIC, MECOM, MED13L, MEGF9, MEIS3, MEOX2, MERTK, METTL24, METTL4, MFHAS1, MGMT, MID1, MID2, MLLT3, MOB3B, MOSMO, MPDZ, MRC1, MS4A6A, MSH4, MSL2, MTARC1, MTARC2, MTM1, MTSS1, MTURN, MVB12B, MX1, MX2, MXD4, MYCBP2, MYH11, MYO15B, MYO1D, MYO1E, MYO5A, MYOCD, N4BP1, N4BP2L1, NAA16, NAALADL2, NBEAL1, NCK2, NCKIPSD, NCOA2, NCOA3, NDE1, NDUFAF5, NEDD4, NET1, NEU3, NFASC, NFIA, NHS, NHSL1, NIBAN1, NLRC5, NOTCH2, NOX4, NPAS2, NPAS3, NPL, NPPA, NRIP1, NRK, NTRK2, NTRK3, OAS1, OAS3, OGT, OPN4, OSBPL9, P2RX7, PACSIN2, PARD3, PARD3B, PARD6G, PARP12, PARP4, PAWR, PBX3, PCED1B, PCMTD2, PDE9A, PDGFC, PDGFD, PDZD8, PELI1, PELI2, PGR, PHACTR2, PHF21B, PHF3, PHLPP1, PICALM, PID1, PIGZ, PIK3CA, PIP4K2A, PIWIL4, PKD2, PKNOX1, PLA2G4A, PLA2R1, PLAGL1, PLCB1, PLCL1, PLCL2, PLD5, PLEKHG1, PLGLB1, PLGRKT, PLSCR1, PLSCR2, PLSCR4, PLXDC2, PLXNA2, PM20D2, PPFIBP1, PPIP5K1, PPM1E, PPM1H, PPP1CB, PPP2CB, PPP2R2D, PPP2R5A, PREX2, PRICKLE2, PRIMPOL, PRKCE, PRLR, PRR5L, PRRC2B, PRTG, PTCD2, PTPN12, PTPN13, PTPN14, PTPN21, PTPRC, PTPRG, PTPRK, PTPRM, RAB11FIP3, RAB40B, RABGAP1, RALGAPA2, RANBP17, RANBP3L, RAPGEF1, RAPGEF2, RAPGEF5, RASAL2, RBM14-RBM4, RBM33, RBPMS, RCAN2, RCBTB1, RERE, RERG, RERGL, RFTN1, RFTN2, RGS11, RGS12, RGS6, RGS7BP, RNF115, RNF150, RNF169, RNF180, RNF213, RNF215, RNF216, RNF217, RNF38, RORA, RPGR, RPS6KA2, RRAS2, RSAD2, RUFY3, RUSC2, RYBP, SAMD4A, SAMD9L, SAMHD1, SAP25, SATB2, SCD5, SCN3A, SCN7A, SEC16B, SEMA6D, SERPINI2, SESN3, SFMBT2, SGK1, SGMS1, SH3KBP1, SH3RF3, SHOC1, SHROOM4, SKI, SKP2, SLC10A7, SLC23A2, SLC24A3, SLC25A27, SLC35D1, SLC35F5, SLC38A11, SLC44A1, SLC4A7, SLC66A2, SLC6A1, SLCO3A1, SLFN12L, SLIT2, SLIT3, SLX4IP, SMAD1, SMCHD1, SMIM13, SMOC2, SMYD3, SNTB1, SORT1, SOS2, SP100, SP110, SP4, SPATA18, SPATA6L, SPECC1, SPEF2, SPIN1, SPIRE1, SPOP, SPSB1, SRBD1, SRGAP1, SSBP3, ST6GALNAC3, ST8SIA4, STAT1, STAT2, STAT4, STK24, STK38L, STK39, STOX2, STRN, STXBP4, SULF1, SUSD5, SVEP1, SWAP70, SYNE1, SYNE2, SYTL2, TACR1, TAF4, TANC2, TAPT1, TASOR, TBC1D1, TBC1D12, TBC1D32, TBC1D4, TBC1D9, TBCD, TBCK, TBL1X, TBL1XR1, TBX15, TCF20, TCF7L1, TCF7L2, TCP11L2, TDRD7, TENT4B, TFDP2, THRB, TIAM2, TLK2, TMCC3, TMEM108, TMEM117, TMEM131, TMEM131L, TMEM144, TMEM164, TMEM170B, TMEM51, TMEM74B, TMEM8B, TMTC1, TNFSF13B, TNIK, TNS3, TOR1AIP1, TOX2, TP53BP2, TPTEP2-CSNK1E, TRAF1, TRAF5, TRANK1, TRAPPC11, TRAPPC8, TRIM22, TRIM38, TRIM5, TRIM73, TRIO, TRPC6, TRPS1, TSC22D2, TSHZ3, TTC28, TTC39B, TTC7B, TTF2, TUBD1, UBAP1L, UBE2H, UBN2, ULK2, UPP2, USP12, USP24, UTRN, VCL, VGLL4, VOPP1, WDFY3, WDR27, WWC2, WWC3, XAF1, XKR6, XRN1, YAP1, YPEL1, ZBTB1, ZBTB16, ZBTB7C, ZC3HAV1, ZCCHC2, ZDHHC11B, ZDHHC13, ZDHHC14, ZDHHC2, ZDHHC21, ZFHX3, ZFP90, ZFYVE28, ZHX2, ZMAT1, ZNF117, ZNF274, ZNF280D, ZNF337, ZNF385D, ZNF462, ZNF471, ZNF483, ZNF496, ZNF516, ZNF532, ZNF559-ZNF177, ZNF571, ZNF618, ZNF630, ZNF667, ZNF678, ZNF704, ZNF710, ZNRF3, ZRANB1, ZSWIM5, ZXDC

Column: NIHMS1835045-supplement-Supp_table_23.xlsx-RBM20_control-Gene
Caption: SMC1.2, SMC2, Fig. 3A, Table S22 were identified. DEGs across all states (Fig. S15, **Tables S23**)
Genes (812): AASS, ABAT, ABCA10, ABCA5, ABCA6, ABCA9, ABHD3, ACADSB, ACBD4, ACTA2, ACTN1, ACTN4, ADAM33, ADARB1, ADHFE1, ADSS2, AFF1, AFF2, AFF3, AGFG2, AK3, AKAP1, AKAP12, AKAP6, AKNA, AKT3, ALDH1A1, ALDH1A2, ALDH1L1, ALDH1L2, ALDH6A1, AMOT, AMPH, ANKMY1, ANKRA2, ANKRD16, ANKRD29, ANKRD6, ANKS1A, ANO2, ANO3, ANTXR1, APBA1, APOA1, APP, ARGLU1, ARHGAP10, ARHGAP17, ARHGAP21, ARHGAP23, ARHGAP33, ARHGAP44, ARHGEF10L, ARHGEF26, ARHGEF7, ARID5B, ARTN, ASPH, ATAD2, ATF3, ATG2B, ATL2, ATOSA, ATP10A, ATP10D, ATP11C, ATP8B2, ATP9A, B3GALNT2, BACH2, BAG2, BAIAP2L2, BARD1, BBOF1, BCKDHB, BCL6, BCL7A, BDH2, BEND7, BICC1, BICD1, BLTP3A, BMP2, BMPR2, BOD1L1, BRD1, BTBD6, BTBD8, C11orf65, C21orf58, C2CD5, C5, CAB39L, CABP1, CACHD1, CACNA1A, CALCOCO2, CALCRL, CALHM5, CAMSAP2, CAPRIN2, CARMIL1, CASD1, CAT, CBLB, CCDC122, CCDC149, CCDC28A, CCDC3, CCDC39, CCDC50, CCDC68, CCDC92, CCN1, CCN2, CCNB1IP1, CCND3, CDADC1, CDK14, CDK19, CDK8, CDK9, CDS2, CDYL, CENPC, CEP120, CEP350, CEP44, CERS6, CFH, CFLAR, CHIC2, CHORDC1, CHRM3, CHST11, CILK1, CLASP1, CLASP2, CLEC20A, CLIC4, CLIP4, CLMN, CLTCL1, CNN1, CNN2, CNNM2, CNOT6L, CNRIP1, COL4A5, COL8A1, COPZ2, COX11, CPAP, CPEB3, CPED1, CPSF7, CRACR2A, CREBRF, CRIM1, CRTC2, CRTC3, CRY1, CRYBG3, CRYGS, CSAD, CSRNP3, CTDSPL, CTH, CTIF, CTNNAL1, CTTNBP2, CYLD, CYP27A1, CYP7B1, DACH1, DACT3, DDX17, DDX60, DENND11, DENND1A, DENND3, DGKE, DGKG, DICER1, DIP2C, DIPK1A, DMTF1, DNAI4, DNAJC21, DOCK4, DOCK5, DOCK8, DOCK9, DOK6, DORIP1, DRC8, DST, DTNA, DTWD1, DYNLT5, DZIP1, DZIP1L, EAF2, ECHDC2, ECPAS, EEF1A2, EFCAB7, EFNB2, EFS, EGFR, EHBP1L1, EIF4E3, ELF1, ELN, ELOVL5, ELP1, ENG, ENKD1, EPHA4, EPHA7, ERC1, ERCC6, ERO1B, ERP27, ETV5, EVL, FAM107B, FAM111A, FAM117B, FAM168A, FAM185A, FAM20C, FAM241A, FARP2, FBF1, FBN1, FBXL3, FBXO32, FBXO34, FBXW4, FCHSD2, FHIP2A, FHL5, FIGN, FILIP1, FKBP5, FLI1, FLT1, FMO4, FNIP2, FOS, FOSB, FOXC2, FOXN2, FOXN3, FOXO1, FOXO3, FOXP4, FRK, FRYL, FSTL4, FUT8, FZD3, GAB1, GAB3, GABBR1, GALNT1, GALNT14, GALNT7, GATAD1, GBP1, GEM, GHR, GIN1, GIT1, GLCCI1, GLS, GMPS, GNRH1, GOLGA8B, GOLGA8N, GOLGB1, GPC6, GPCPD1, GPHRB, GPRASP1, GPRC5B, GRAMD2B, GRB10, GRID1, GRIN2C, GSTA4, HABP4, HAPLN2, HBA2, HBB, HBP1, HDGFL3, HDX, HERC3, HES4, HIP1, HLA-DMA, HP1BP3, HRAS, HS3ST2, HSD17B12, HSD17B4, HSDL2, HSPG2, ICA1L, ID1, ID4, IDS, IFT54, IKZF5, INPP5A, INPP5F, INTS3, IP6K2, IQCJ-SCHIP1, IQSEC1, IRAK3, IRS1, IRS2, ITGA4, ITGA8, ITGAV, JADE1, JAK1, JAK2, JDP2, JMY, KALRN, KANSL1, KAT2B, KCNAB1, KCNB1, KCNJ13, KCNMA1, KCNQ3, KCNT2, KCTD3, KDM1A, KDM3A, KIAA0232, KIAA1614, KIF13A, KIF27, KIF5C, KIF7, KIZ, KLC1, KLF12, KLF15, KLF2, KLF7, KLHL23, KLHL24, KLHL29, KLHL36, KLHL42, KPNA4, KREMEN1, KYAT1, L3MBTL4, LAMA3, LAMA5, LAMB1, LAT, LCAT, LDLRAD4, LEMD3, LENG8, LEPR, LGR6, LIFR, LMO4, LMOD1, LNX2, LONRF1, LONRF2, LPGAT1, LPP, LRFN4, LRFN5, LRIG3, LRP11, LRRC17, LRRC37B, LRRC8A, LRRK2, LTA4H, LTBP1, LTBP3, MAMDC4, MAML3, MAN1A1, MAN2A1, MAP1LC3A, MAP2, MAP2K4, MAP2K6, MAP3K3, MAP3K5, MAP6, MAP7D3, MARCHF3, MARCHF8, MARK1, MARVELD1, MBOAT1, MBOAT2, MCU, MDFIC, MED13L, MEF2D, MEGF9, MEIS2, MERTK, METTL4, MFHAS1, MICAL1, MID2, MIER1, MIOS, MKNK2, MN1, MOB3B, MOK, MRC1, MRPS31, MSL3, MSRB3, MTARC1, MTARC2, MTM1, MTSS1, MTURN, MXD4, MXI1, MYCBP2, MYH11, MYL4, MYLIP, MYO1D, MYO1E, MYOCD, MYOF, MYOM1, N4BP2, N4BP2L1, NAA11, NAA16, NADK, NADK2, NAF1, NAV2, NBEAL1, NBN, NCKAP5L, NCKIPSD, NCOA2, NCOA3, NCOA7, NDE1, NDUFAF5, NDUFAF6, NECAB1, NEDD9, NET1, NEU3, NEXMIF, NEXN, NFASC, NFIA, NFIX, NFKBIZ, NHS, NHSL1, NIBAN1, NIPAL2, NKD1, NNMT, NOS1AP, NOTCH2, NPAS3, NPIPA1, NPIPB5, NPPA, NRBP2, NRP2, NTRK2, NTRK3, NUDT4, NUMBL, OCA2, OGFRL1, OGT, OSBPL9, OSGIN2, OTULIN, P2RY14, PABPN1, PACSIN2, PAK1, PAPSS2, PARD3B, PARP4, PBX3, PCDH9, PCED1B, PCGF5, PCMTD2, PCOLCE2, PCSK5, PDCD4, PDGFC, PDK4, PDZRN4, PELI2, PER1, PER2, PGR, PHACTR2, PHF10, PHF21B, PHF3, PHIP, PI16, PICALM, PID1, PIGZ, PIK3CA, PIP4K2A, PIP5K1B, PIWIL4, PKD2, PKDCC, PKNOX2, PLA2G4A, PLA2R1, PLCB1, PLD5, PLPP1, PLS3, PLSCR4, PLXDC2, PLXNA2, PLXNB2, PNPLA7, POLE, POLI, PPARG, PPFIBP1, PPIP5K2, PPM1B, PPM1E, PPM1H, PPP1CB, PPP1R12B, PPP1R35, PPP2CB, PPP2R2D, PPP2R5A, PPP4R1, PRDM11, PRDM16, PREX2, PRICKLE2, PRLR, PRPS1, PSTK, PTCHD1, PTPN13, PTPN14, PTPN21, PTPRG, PWWP3B, PXK, PYGO1, RAB11FIP3, RAB40B, RAB8B, RABGAP1, RANBP17, RANBP3L, RANBP9, RAP2A, RAPGEF1, RAPGEF2, RAPGEF5, RASA1, RASAL2, RASSF4, RASSF8, RBBP6, RBM14-RBM4, RBPMS, RCAN2, RCBTB1, REEP1, RERGL, RFNG, RFTN1, RFTN2, RGS11, RGS6, RGS7BP, RHOBTB1, RMND5A, RNF115, RNF180, RNF217, ROCK1, RPGR, RPS6KA2, RRAS, RRAS2, RUSC2, SAMHD1, SAP25, SAP30, SAP30L, SCARA3, SCARF2, SCN3A, SCN7A, SCRN1, SDK1, SEMA6D, SERTAD2, SESN3, SESTD1, SETD3, SFMBT2, SGMS1, SH3BP5, SH3RF3, SHC2, SHOC1, SIN3B, SLAIN1, SLC10A7, SLC19A2, SLC23A2, SLC24A3, SLC25A27, SLC25A28, SLC25A29, SLC2A4RG, SLC35D1, SLC35F5, SLC38A11, SLC38A2, SLC39A11, SLC44A1, SLC4A7, SLC66A2, SLC6A1, SLC7A8, SMAD1, SMAD6, SMAD9, SMARCA2, SMARCA5, SMARCD3, SMC4, SMCHD1, SMIM13, SMOC2, SMURF2, SNTB1, SNX7, SORT1, SOS2, SOX13, SOX18, SP4, SPEF2, SPIRE1, SPOPL, SRGAP1, SRSF12, SSBP3, ST6GAL1, STAT5B, STK17B, STK38L, STON1-GTF2A1L, STOX2, STXBP4, SULF1, SUSD5, SVEP1, SVIL, SVIP, SWAP70, SYNE2, TAB3, TACR1, TAF11, TAF5L, TAPT1, TARS3, TASOR, TBC1D1, TBC1D20, TBCD, TBCK, TBL1X, TCF15, TCF7L2, TCP11L2, TEAD3, TENT4B, TEX29, TFDP2, THRB, THSD7A, TIPARP, TK2, TLK1, TMCC3, TMEM108, TMEM131L, TMEM170B, TMEM240, TMEM38B, TMEM50B, TMEM51, TMEM74B, TMEM8B, TMTC1, TMX4, TNS2, TNS3, TOGARAM2, TOP1, TOR1AIP1, TOX2, TPCN1, TPM1, TPTEP2-CSNK1E, TRAF5, TRANK1, TRAPPC11, TRIM22, TRIM38, TRIM5, TRIM73, TRPC6, TSC22D2, TSC22D3, TTC12, TTC28, TUB, TUBA1C, TUBG2, UBALD2, UBE2H, UBL3, UBN2, ULK1, ULK2, USF2, USP12, UTRN, VAMP4, VCL, VEGFB, WASF3, WDFY3, WDR91, WEE1, WNK3, WWC2, XYLT1, YAP1, YPEL1, YPEL3, ZBTB10, ZBTB16, ZBTB7C, ZCCHC2, ZDHHC14, ZDHHC21, ZFAND5, ZFHX3, ZFYVE28, ZHX3, ZMAT1, ZMYND11, ZNF117, ZNF280D, ZNF337, ZNF385D, ZNF462, ZNF471, ZNF483, ZNF559-ZNF177, ZNF667, ZNF678, ZNF69, ZNF704, ZNF737, ZNF827, ZNF862, ZNRF3, ZP1, ZRANB1, ZSWIM6
